Gene lists read by software from the paper's tables and supplementary files (Rummagene). Names were converted to human gene symbols, whatever the organism studied; row order is not kept.

Genes (2124): RNASEH2A, CRYM, PRR18, SLC4A8, EIF5A, SLITRK1, RGS10, ZBTB8B, SFXN3, TTR, ZEB2, NISCH, RGS4, DLG2, ADRA2A, GRIK1, ADARB1, MTAP, RPL7L1, GNL3, BCAN, AMER3, DIRAS2, FGF13, BCL11B, ADCY1, PMP22, LCK, LARP6, ST8SIA4, KIF1B, TPBG, PNCK, H2AX, B9D1, PRNP, CCNE2, IQGAP3, CEP55, RAB6A, PTBP1, TSEN15, PLK2, LLPH, CYGB, SSBP1, FADS3, PFKFB2, LBR, RAI14, DYNLRB2, VSNL1, HECW1, PPIC, SOCS6, LIMD1, DSN1, PARP1, NUP93, ADGRL1, GFAP, GPRASP1, DLG4, SEH1L, JAM3, EPHB4, PSME4, SLIT2, DGKG, EZH2, SYN2, RASL10B, ACTL6B, SLC35A5, ITSN1, LMX1A, GYPC, LUZP2, CLIP2, MCM6, RASL11A, OIP5, ARHGEF9, CHD1, FBXO41, MLLT3, PDLIM7, PKN2, REC8, DLGAP5, CAPN5, GPR12, DDX46, SLC23A2, SS18, AGTRAP, GJC1, MYBL2, NELFE, GLDC, EIF4E2, SAMD9L, SPP1, ARL6IP5, SLITRK5, GPD2, CCDC77, RUNDC3A, UBE2T, PPP1R1B, LTBP1, CHL1, MMP14, IDH1, SPOCK3, GNE, HR, PRODH, TTC28, PTPN5, LPAR6, CTXN1, KHDRBS2, NOL3, PI4K2B, ATCAY, NUP133, ADGRL3, GNAI1, DNAJB6, PALLD, RTN4, TUBB2B, SPC25, SOSTDC1, RGS9, FADD, ELAVL3, DTX1, MAST1, SOX13, MOB3B, RGS9BP, NELL2, PLSCR1, RALGPS1, MAGOH, RRP1B, PARP6, HAT1, REEP5, LRRTM2, SNX16, TPD52, C2CD4C, OSBPL1A, LARGE2, ARHGAP20, DTX4, ZIC1, FHL2, SHF, PCGF5, PCYT1B, AHCY, NBEA, KCNMB4, FGF12, G3BP2, TIAL1, LHX1, EXOSC2, KCNK5, RBM15, ATP8A1, BDH2, GABRB3, RAF1, TOX, CENPI, CELF4, JPH4, ETV1, KDM8, NRXN2, DNAJC5, SMYD3, CCHCR1, CASP3, H1-10, TIRAP, FABP3, IDE, EMP2, CBR3, PNMA8A, PLAGL2, POU6F1, RANGRF, BCL2L13, PRKG2, RTN4RL1, GABBR1, BCL6, STK17B, DHX57, SEMA4F, RAMP3, NAGK, SHROOM3, CEP170, CACNA1H, APC2, TK1, CLDN1, SEMA4A, SLC7A8, GRIN2B, CSMD3, TRPV2, DOCK9, ETS2, HTRA1, SAAL1, CADM3, PPP3CC, SDF2L1, UBE2C, AIFM1, H3C3, SPSB4, TYMS, CALN1, DDX19A, H4C1, SLC40A1, CPLX1, FGFR2, MTHFD1, SCD, RPRML, GPR27, PBK, NAPB, NME4, MFSD8, FLVCR2, DPP3, MACROH2A1, SV2A, SHD, FIP1L1, GUCY1A1, CLIC1, RASSF7, ATP6V0E1, CENPQ, FANCD2, GART, POLR1C, MTR, ATP6AP2, BMPER, SMPD3, OLFM1, GPR155, EFCAB6, LIN7B, MYG1, DDX3Y, MTHFD2, ZNF496, KIF3A, CEP41, TSPAN17, ELFN2, SATB2, PRKCB, PRELP, ADAP1, PITPNM1, SLC24A3, FASTKD4, HSPG2, OLFML3, RRM2, TMEM50B, PRR15, NSMF, PPFIA3, CRYZ, HPCAL4, DNAH11, FOXM1, ATP6V1G2, SOX5, CAMK1, MGLL, BRIP1, ADGRB3, RPS6KL1, PCDH17, PRKD2, ALDH1L1, LYPLAL1, GPR176, ITGB3BP, TAB3, METTL1, CAD, STAT4, EIF4EBP1, CDK14, TDRD7, MATK, TMEM127, NT5DC2, SLC9B2, TROAP, PPIH, VAMP4, BACE1, LMBR1, MID1, RABL3, SUV39H1, TSPAN7, MXD4, PJA2, LPAR4, TMEM35A, GOLGA8A, PPP4C, MSX1, H3C10, LRRC24, KCNK1, ECT2, PDE1A, WDR90, CKAP2L, S100A10, TRIM27, CDC42EP2, EIF4A2, ISY1, VAT1L, GINS4, LONRF2, SEC11C, XRCC3, IDH2, MFF, FBXW7, NTS, ARPC5, KIF3C, FCHO1, THRA, LSR, ABCG5, TMEM130, INTS4, HVCN1, RFWD3, KIF23, GAS6, CSRNP2, ABCC8, ZCCHC18, CRMP1, FTSJ3, RAD51AP1, PPP2R5B, NUB1, GOLGA7B, SPIN1, SLC66A2, NME7, ETFA, CDH13, NOC4L, ZDHHC6, POLA2, ALYREF, ANLN, YPEL3, ARHGAP17, ATP6V1A, STX7, EML5, GNAL, GRIA1, TRIM37, VTN, POLD1, HTR1A, ATP2B1, ZNF423, ATP9A, NT5C3A, TRPC4, POM121, SLC4A2, RBM38, TAF6, ADORA1, SCG5, RPL22L1, H3C1, ARPP21, FZD3, EMC8, INPP5F, PLIN3, EOMES, CDCA4, PPP1CB, CDK2, ZNF219, DTNA, ASXL3, DOCK4, SGO1, PLPP1, NRXN3, SQLE, SH3GL3, PNPLA8, ZFPM2, RFC4, NTNG1, RSPO1, PCDHB7, RUSC1, MCM2, EXOC6, NIN, TENM2, RPA1, ZC2HC1A, GJA1, SLC30A7, BIRC5, CCDC120, DUT, BEAN1, SLC1A1, SMTN, PLD3, HS3ST3B1, APP, GCAT, CNRIP1, KIFC1, PDZRN3, SHISA5, TMEM44, CALM3, GTF2H5, STK32B, TRIP10, DGAT2, CAPZB, CREB5, SLC32A1, OSBPL8, RALY, AXIN2, KCNA6, NDC1, IGF2BP3, SORCS3, HMGN2, NDRG3, TTC9B, RFC1, SRSF2, SLCO3A1, PSMC3IP, MCAM, DMRT3, FLNC, PSKH1, MAP3K11, SNAP91, SLK, REEP1, MGMT, SEMA5B, NOTCH3, H3C6, NMRAL1, ANO4, WDSUB1, SNX21, DMXL2, H2AC21, PNMA1, NGEF, KCNC4, RNF208, CDT1, SHCBP1, FBLIM1, NCAPD2, RPS27L, NAPEPLD, SULF1, GPC4, PRPF3, MMP24, RAD9A, DCX, NGFR, TCF3, ALG8, IGFBPL1, FAT1, HMGCR, CENPP, CHD5, LIG1, MAPRE2, PTPRT, GAD1, HES1, DUSP8, MCTS1, IGF2BP1, PAICS, VEZT, MARK1, PHC2, CRABP2, XRCC2, LAPTM5, ZW10, SPDL1, NFE2L3, ASIC1, SALL1, GAP43, ULK2, KIF22, TMSB10, MGST1, XRCC1, LRIG1, FRRS1, MAD2L1, RGS7, CCNO, SULT4A1, WDR76, PRDX4, POGLUT2, BDH1, SALL3, RTN1, RSPO3, RAP1GAP, IGF2BP2, SLCO1C1, SCG3, CCDC3, PPP1R9A, TMEFF2, EMG1, P3H2, WBP1, SERPINE2, PON2, CENPK, SNRPG, TCEAL6, SPOCK1, CCDC86, TIMELESS, MAP3K12, TJP1, NTRK2, GDPD5, SIVA1, DOK4, ACY1, PCSK9, NLGN2, SH3RF3, FGF17, GMPS, STAMBPL1, CCN2, AHDC1, H2BC15, CELSR3, PPP2R2C, PGK1, ANKRA2, ANK1, ZCCHC3, LRRN2, WDR7, REV3L, ADCY8, VAV3, ICE2, PIK3IP1, EPM2AIP1, ABI2, SALL4, TMPO, DDX49, ZDHHC14, PLCL2, CCND3, NCAM1, FANCI, NFIX, NECTIN3, ST8SIA2, CDC73, FIBCD1, STMN4, PDE4DIP, SNURF, NCDN, GAS7, ZRANB3, GPRASP2, SYT16, SEC23A, KCNB1, CELSR1, MATN4, CDC14A, TRMT10A, POLR2A, DDHD1, CDK5, SLCO4A1, SEMA3F, SUZ12, PRKAA2, HEPH, FZD7, ZBTB7C, ZC4H2, SYNGR1, AGFG1, H4C2, FNBP1L, ADD2, UNG, FLNA, KPNA2, FAM162A, GSG1L, LITAF, TMEM33, POFUT3, SPART, GRP, SP8, TTC39B, SRSF9, RFTN2, H4C11, RBFOX2, CLSPN, SMAP2, CHN2, SAP30, INPP5K, CRLF1, AGAP1, SCAF11, SPAG5, PTPRO, KIAA1217, ENC1, FRMD3, LDOC1, B3GAT1, S100A1, CBLN4, PFAS, LSM3, CENPA, WDR47, CEP152, CCNT2, RNASEH2C, SAXO6, P2RX2, GPM6A, PLPP3, SERTAD4, ZFTRAF1, LRP11, EEF1D, YAF2, TSLIG1, MDGA2, NOTCH1, APLP1, BRCA1, KLF5, ZXDA, SLC25A33, RAB6B, SLC25A37, SMC4, PIDD1, PDLIM3, KIF5A, GNB4, RRM1, BIN1, ARSB, PLEKHA1, POLR1A, GLRX, CTNNBL1, CENPL, RERG, PLPP6, TMEM169, TOR1AIP2, CACNB4, ATP6V0A1, PCSK1N, HSBP1, JPH3, SF3B3, RAD51, ETAA1, SST, FBXO9, ICA1, OLFM2, RAB11A, CLSTN3, TRIO, AURKA, CTNNA2, RTTN, GRIA2, HES5, TCF19, PTN, H2AC20, H4C6, LRRC59, CACNG3, MGST3, NPY, ARL4A, DAB1, LYPD6B, CISH, TRIM46, POLE3, RPH3A, GPR162, BMP4, PRC1, RGL1, TOP2A, SLC49A4, EFNA5, CENPF, ENTPD2, WIF1, LGI1, BBX, TPX2, EXOSC5, SMO, KLF9, RPRD1B, CRTAC1, H2BC12, ERBIN, CHEK2, WNT3A, PRKACB, S1PR2, SEMA7A, SNX13, PTPN21, LLGL1, EBF3, DCLK1, ADAMTS9, EPHB1, CDCA2, ARMC6, HEY2, SLCO2B1, SPRY3, OMA1, RNF26, DNAJC6, FCHSD2, PTPRK, SOX9, MCM7, RNF182, ZFAND2A, PCDHA6, SHISA2, GLRA2, ACVR2A, RETREG1, KCNU1, RIT2, SYNGR3, ZWINT, RHCG, FAM171A2, GRSF1, STMN3, NEFM, TP53, PACSIN1, PDLIM1, NUDT21, NDFIP1, ARAP2, UMPS, AHSP, NIPA1, DCK, PDK3, SMOC1, HSPE1, VRK1, TAF1D, ADAM23, CMTM8, IMPA2, LOXL1, PRKAR2B, FOSL2, ALDH5A1, E2F6, AMIGO2, DCAF5, ZFP28, ATP6AP1, NUP43, LMO3, MYCBP2, MNS1, IMPDH2, WDHD1, BBC3, ASPM, CBX2, CIRBP, ENOX1, WDR17, PLEKHF2, LRRC1, RFC3, MPV17L, ADCY2, CAMK4, RNF14, TIMP3, PTX3, FAM110B, NCAPH, TJP2, NDRG4, FZD9, AK2, PLK4, POLL, SH3YL1, B3GALNT2, GRB14, STAC2, SIGMAR1, PODXL2, MCM10, HELB, ST6GALNAC5, RBM47, NAPG, FXYD6, PLXNA4, GEMIN6, TMEM25, RASGRP1, PSD2, LXN, MAPK12, ELMOD1, HIGD1B, RANBP1, SLC7A4, GNG7, NUBP1, HAUS1, CHEK1, TMEM150A, TRIM2, PAQR7, TSHZ3, UROD, RTEL1, VLDLR, CDO1, BAZ1A, ROBO1, CIAPIN1, BCL11A, LDB2, E2F3, FRMPD4, SS18L1, PFKL, PPP1R9B, CERCAM, RAMP1, PDGFA, PCDH20, SOX3, SOX10, SGK1, RTN2, CX3CL1, TPMT, EED, CCND1, RALA, FZD8, PSMF1, CDKN3, MIF4GD, NUAK1, TAGLN3, TJAP1, TAF12, PKIA, PAK1, LHX9, KIF11, HUS1, WDR13, GDF1, CACNA2D1, EGR3, RHOF, RAMP2, SLC35G2, DUSP16, HBP1, COL2A1, PIK3R1, DLGAP1, RPP25, CCND2, NMNAT2, KCTD4, CAMKK2, EMB, CRBN, CDCA3, TSPYL5, ATP2B2, SCHIP1, NDC80, ANK2, RASD2, PSMC4, DHRS4, KATNA1, CPEB4, NES, COL5A1, LAMB2, HIVEP3, TFB1M, GPR22, CAMK2N1, ISG20L2, KIFAP3, MRPL2, CDKN1A, E2F1, C1QTNF4, RBMS2, SPARCL1, TMEM132C, CTDSP2, PNMA2, ADAMTS18, MMD2, ACOT7, CCDC88A, SERINC2, CSDC2, HCN3, HEATR1, NUP85, ARHGEF3, LONRF1, UNC13C, KCTD12, RNMT, SERPINH1, SUPT16H, STAMBP, RND2, CCL27, CHGA, SERPINI1, PIF1, NUDCD2, KLC1, NASP, MKRN1, ROBO3, SLC43A1, PIP5K1C, JAK1, KCNH3, SLN, SIX5, NCK1, SCN3B, SLC2A6, EXOSC8, IGSF3, FAM13C, VPS26B, KALRN, ANXA6, CDC25A, MTUS1, GRB10, RFC2, GSTA4, KCNAB1, PROKR2, CCDC80, DCLK2, KTI12, IFITM3, RBFOX1, TRIM59, KCND2, NET1, FOXQ1, GIPC1, CNTRL, CNIH4, SLC41A2, RBBP6, SOX2, TMEM87B, RNASEH2B, ENO2, CPEB3, TANC1, TMEM98, SCAPER, PITRM1, DCAF7, ABAT, HMGA1, APBB1, RIDA, NCALD, LMO4, TMEM158, CNTN6, MCM4, NPY1R, PCDH9, EGR1, ELMO1, CDH10, CBARP, CRLF3, SLC29A4, SH3BGRL2, KLF7, IGFBP2, CCNE1, TAF10, SLC1A3, NEUROD2, EPN2, DPYSL4, MUTYH, GDAP1L1, MYBBP1A, NXPH1, H2AC7, MFAP4, SNCB, TMEM39A, GALK1, RNFT2, GGT7, USP22, COL18A1, YAP1, NRIP3, RTKN2, SYMPK, NLGN1, FEZ2, THOC3, PCDH19, VIM, CORO1A, ANKMY2, SYT1, DBNDD1, NFATC3, RABAC1, ABCG4, FGFRL1, STXBP5, TMEM198, CDC20, SCN2A, MLLT11, DPP10, RNF19B, KCNIP2, SHMT2, SYN1, GTF2H3, GADD45A, FAM117B, NXPH4, PLEKHM3, RAB9B, EFTUD2, MCM3, AHI1, MAP1LC3A, CLIC6, FMO1, HK1, ALG3, CASKIN2, DUSP26, FOXP1, CHCHD7, PPP1R13B, GMNN, SNRPA, PKMYT1, IFNGR2, MTPN, GAPDH, OTX2, CD200, GPR17, RACK1, SPOCK2, ARHGDIB, TEX9, PDZRN4, DDX11, JAKMIP1, RHOB, NELFCD, HDAC5, HIF3A, HMGN5, KIFC2, ANKRD12, QPCT, PCDHA7, PPAT, HSD17B11, H2AZ1, POLD3, THY1, PAWR, MDK, TUBA1C, LMO2, FN1, AGAP2, GRHPR, RBL1, DLGAP4, FCHSD1, LSM2, GRAMD1B, RGS17, ZSWIM6, PRMT2, B3GALNT1, NENF, BCL2L12, PHACTR4, VEGFC, RNASET2, MAST4, FGF10, CD47, IQGAP2, HIRIP3, KCNF1, LMCD1, POLD2, SGO2, RASSF4, PTPRE, AMPH, CEBPD, PCSK2, PITPNC1, LHFPL6, RELL2, SLA, CEP89, ECI1, RNASEK, TMEM132A, TNC, JAK2, PPP3R1, GDF9, VAMP8, H3C7, CHAF1B, MAPK8, KCNV1, H2AC25, OPRL1, RUSC2, HSD3B2, EARS2, FAM131A, SCN3A, EEF2K, TMEM176B, HBEGF, ARHGEF4, CSMD2, ENDOD1, HASPIN, COL1A1, RAPGEFL1, ECE2, PLP2, CNIH3, SMAD3, CKAP2, INTS7, MXD3, INPPL1, MYCL, AKAP12, ANTXR1, GAS2L3, RAB3D, CBLN1, SCG2, GABRG2, SSBP2, ANP32A, BOLA3, SEZ6, MTIF3, LUZP1, E2F5, SP1, GFOD1, JAZF1, SRR, CDK20, KIF18A, UNC119B, SEMA4G, PPP2R2B, SLC30A10, XRCC6, CACNG5, CHST1, GPC3, GPR88, AACS, WDFY1, SPRN, CHD1L, MEF2C, COBL, FUBP1, ZYX, PPP1R14C, PITPNA, CDV3, ARHGDIG, PALMD, KDM3A, DMRTA1, RTN3, CDCA8, WASF1, NTSR1, PRKCE, RPL29, YPEL5, COPG1, MEGF10, VAMP3, PAK5, H3C4, XPR1, GLI3, CENPN, ROBO2, CNTNAP2, KCNK2, SFRP2, FAH, NRCAM, ACADS, GSPT2, DLK2, VSTM2A, OTX1, EPHA3, EPHX4, USP39, LMTK1, ITPRIP, NPTN, PHACTR1, TSPOAP1, NRP1, MFAP2, SFRP1, FNBP1, NTF3, NSD2, DSCC1, CDH8, SF3A3, FOXJ2, DMRTA2, MACROD2, CADM2, SDC4, H2BC21, SH3KBP1, RYR2, TONSL, MC4R, CACNA2D3, NECAB1, HAP1, AK1, ADGRA1, PIGH, CROCC, SERTAD3, SLITRK4, NXPH2, CENPH, H2AC4, PGLYRP1, CDC6, ZNF276, ENO1, SPC24, CASP6, ASIC2, RFX2, NETO2, SNRPB, LRRTM1, KLHL8, SAMHD1, KLHL29, TPI1, ATP2A2, MAGEE1, GSTCD, LEF1, HPCA, ZNRF2, CAMK2B, EVC2, ID2, LRP4, ZFHX3, MMP17, SLC6A17, MORN4, TSHZ1, CDS1, H2AC15, PPRC1, FEZF1, RAD18, SYCE2, SEZ6L, QTMAN, MUC1, GPX8, ENPP5, SYT4, INSM1, ALDH1L2, CLDN12, REEP4, VGF, DDR1, KCNE2, DTYMK, GSTK1, AKNA, TRIM32, NDRG1, SOBP, RUNDC3B, OLIG1, PDGFRA, CLDN10, FAIM2, KIF15, CYB561, ST18, LIMCH1, PSME3, SDC3, TRIM3, DEK, FHOD1, HSPB8, TTC23, WLS, ANK3, APBB2, MED14, ARK2C, TAC1, STXBP1, FZD2, NRGN, PIP4K2A, H1-0, PTGR3, ARL8A, LRRN1, DEPDC1B, H4C9, TFRC, PORCN, FANCA, ZIC2, BHLHE22, SERF1A, PPP3CA, SHC1, CYBA, TIPIN, ITGBL1, SLC4A3, ITPR1, SNRPF, ARAF, UBE2E2, H2AC12, PPIE, ACKR1, DPYSL5, B4GALT1, TBC1D14, EMC9, IRGQ, ARRDC4, GTSE1, SGIP1, GJD2, SYNDIG1L, LRRC7, RAB3A, GMIP, RHBDL2, RAB33A, LAMA1, ATP6V0E2, PDE2A, NDE1, NRBP2, MYO9A, PRIM1, GKAP1, PPIL1, E2F4, ACTL6A, CELF6, GNAO1, CXXC4, LRFN2, GPSM1, CNR1, FEN1, ZFP36L1, MRPL13, LAGE3, C2CD2L, CELF2, IRS2, RCOR2, MMD, POU3F1, SULF2, EVC, RAVER1, LMNB1, SCAMP1, CCK, ACVR1B, GINS3, GPR156, TRO, EMX1, PBX2, RCC1, CHGB, MPDZ, SUCLG2, KHDRBS3, PCNX2, RAD54L, CDCA5, GPR149, NEUROG2, CNTN2, IRF3, ARHGAP12, MCF2L, PRKX, PTP4A1, NAP1L5, AKAP11, KLF6, GNG2, RASGEF1A, KIF4A, ID4, ARRB1, ESAM, FANCL, RPL13A, INHBA, STMN2, LUC7L, GABRB2, INCENP, CLTB, FLNB, RPS15A, NRG3, SLC2A1, RECQL4, DNMT3B, FIGNL1, DPP6, ACSS1, PSRC1, FBLN2, SCAMP5, KCNIP3, GNG3, SYP, BUB1B, UBE2N, PROKR1, VARS1, FHL1, RELN, GNAQ, CDC25C, RDM1, CLIC4, TMEM108, RASIP1, CCNJL, SNX27, GLTP, RAD51C, RSPH1, RPA3, SNPH, MTA3, LTBP3, ZNRF1, NUP62, RREB1, ACAP3, RAB15, PHGDH, NUDT5, TIAM2, GARNL3, NCAPD3, ACTA1, UNC5C, ETFB, DLL1, TGIF2, EEF1A2, SRP54, LARGE1, SEMA3A, MND1, HMG20B, SCRG1, CNTN1, MFNG, RAC3, DBF4, NUDT7, GTF3C2, STX12, OMG, KCNQ2, PTPRD, RHBDL3, H2AZ2, FGFR3, LTV1, GRIA3, TES, NUAK2, AAAS, GUCY1B1, CDCA7, MRE11, TTF2, ABR, STK32C, CTNND2, AMPD3, SNX5, CENPM, IER5L, CLDN5, CAMKK1, WFDC2, RCC2, MSI2, RAP1GAP2, CHAF1A, ATP1B1, MCM5, LHX2, SMPDL3B, LIMK2, DOK5, GDAP1, CD8B, HCN2, RASGEF1B, NR2E1, PRSS12, AAK1, DLX1, BUD23, PAQR9, DPYSL3, RXFP3, CACHD1, ACBD4, MASP1, CDON, LINGO2, KCNMA1, NRM, NUSAP1, EPHA7, PRICKLE3, ACTN4, NIPSNAP3A, SEMA5A, SEMA6B, ALDOA, KCP, CSDE1, LMO7, LYAR, MYT1L, ARL4C, RHBDL1, DNER, MEST, PIGA, USP43, ICA1L, GABRB1, TRIP6, KLK8, CHRNA4, CDKL5, CHRAC1, PSAT1, DNAJC24, SKP2, KIF2C, NEDD9, EBF2, PMF1, H2BC9, PCNA, PTPRR, PKM, IDS, SCRN2, KNTC1, PPM1E, CTDSP1, ELAVL1, HEXB, NEDD4L, GLI2, H4C12, DRP2, MSH6, H2AC8, CCNB1, GPR21, YDJC, GPR45, UHRF1, NDFIP2, BLM, WSB2, SLITRK3, AXL, ATXN1, TSHZ2, ABCA3, EVI5L, CDK4, ACOT1, CBX1, SMARCA5, SLC25A10, RFX4, MIX23, GINS1, RBMS3, SLC38A5, RSPO2, GNAI2, NPTX2, STX1A, CXCL12, MAP6, GPR85, TMC7, AVEN, GRINA, TCF7L2, TTYH1, APOE, MYO5B, BMP7, PRKCZ, CEP112, ANKRD6, MIB2, ZIC4, METRN, NUP210, NKD2, DDN, HYAL2, TMEM179B, NICN1, CTNNAL1, VPS41, TNFAIP8, PA2G4, MPPED1, PNRC2, GEMIN4, BDNF, LINGO1, NAP1L3, H2AC13, SNTA1, ELOC, COL4A5, NFATC4, DCT, STX3, ASF1B, FBLN1, GDI1, RIMS3, B4GALNT1, SLC2A3, PRIM2, TLCD4, NEUROD4, LPL, PSIP1, GALNT17, PCOLCE2, MAPK8IP2, TCEAL5, MLF1, ESCO2, WIPF3, GABARAPL1, LSM5, ARMC8, ADK, GDF10, CLDN3, CHTF18, PXYLP1, NKD1, NAP1L1, ADSL, MAPT, PCSK6, SYT5, FAM171B, CDC14B, GPC1, ASCC2, CAMTA1, HNRNPF, GNAZ, LSAMP, SH3GL2, S100A8, KHSRP, DLX2, STAB1, NOL4, CPNE4, UXT, CHD7, IGFBP5, SP5, NECAP1, IQSEC3, TGIF1, MELK, LANCL1, SNX10, TEAD2, TNFRSF21, SLC6A15, HNRNPH2, HNRNPM, RPA2, TMCC2, IGSF9, USP1, MFGE8, CHODL, PHF21B, RGS7BP, CNTNAP4, CD99L2, IGFBP7, EFNB1, MMP9, DKK3, GPSM2, ATAD2, CDC45, CPE, NR4A2, DIRAS1, NAV1, SPATA13, LRRC40, APH1A, CIB2, SHROOM2, RFC5, CHST3, WBP2, CYTH3, BRDT, KNDC1, MAPK10, ADAMTS19, PTPRU, PGAM1, PPP3CB, TMEM97, CHKA, KIF20B, PRICKLE1, PLK1, DRD1, SSTR2, AP3B2, CAMK1G, CTNNA1, HS2ST1, FCSK, MT-ND4L, MRAS, INA, HNRNPD, ATP1B2, CALB2, GOLM1, ACTN1, PRF1, ACVR2B, EYA1, USP29, TCOF1, PDCD4, NKAIN2, RAB3B, DCAF6, HMGB2, LEMD1, RYR3, IQSEC2, NTN3, B3GALT1, ITGB5, RLBP1, GNG4, SYDE1, KIRREL3, CSPG5, NRARP, PDP1, NXT1, CHRNB2, SLC12A7, DYNC1I1, GPC2, SNX7, EMP1, ZIC3, NLN, SLC24A2, SLC35A4, TMOD2, DUSP14, PTPRS, SOX21, NCAPG, NRXN1, FBXL16, NDEL1, BRCA2, ROR2, DAAM1, ALDH16A1, PARP8, VPS4A, NSG1, ST8SIA3, KCNE5, ARHGAP29, MAPK9, CAMK2N2, GALNT9, NEURL1, POLE, CHD4, IL17D, ZER1, LSM14B, IDH3A, FLT1, SLC6A11, VAMP2, MYT1, HS3ST2, NSMCE2, GRM7, IGFBP3, SLC8A1, PUS10, NCAPG2, ERBB2, NEDD1, NHLRC1, TTK, ALDH1B1, DTX3L, DNAJC15, TBC1D9, NETO1, UCK2, NUDT1, SHMT1, TSPYL1, NAT14, H2BC11, ISLR2, ESPL1, FUBP3, WNT8B, RAB12, PRKAR1B, SVOP, AKAP7, TNFRSF19, CD9, GRM5, NUP37, RAPGEF4, CDKL2, TIMP2, RUNX1T1, NXN, SUSD4, CAMTA2, FZD10, LRRN3, EIF2AK2, HEY1, RUFY3, TULP4, IPO9, FOLR1, MAGI1, RGMA, EXOC6B, RPS24, KIF3B, SNRK, ASPHD1, BTBD10, ATR, ATP6V0D1, RAB33B, PER2, RPS6KA5, VSTM2B, TSC22D1, GINS2, CPLX2, MSL2, HOMER1, TNIK, POLR1H, GADD45G, E2F2, FAAH, MMP16, FBXO25, STN1, SEZ6L2, MTBP, CMTM7, TMEM9B, ZCCHC12, IVD, DOC2B, CDC42EP3, SFT2D2, PIGQ, SNAP23, CCDC28B, LRRFIP1, RAB11FIP5, KCNC1, MKI67, FZD1, TTC3, LRFN3, SV2B, PDXP, NTRK3, CPT2, CDK5RAP2, UCHL1, SMARCA2, CHST10, CDK5R1, GNG10, CD164, TTLL4, RALYL, AURKB, SWAP70, OLFML2B, CTTNBP2, DST, EGFR, CAMKV, MAGEE2, PPP1R14A, VCAM1, LYSMD4, GPR158, H2AC11, PKNOX2, IGDCC3, RHOG, PTPRZ1, TMEM74, NFIB, USP15, CASKIN1, NSG2, SLC4A1, PGM2L1, PGBD1, LIN7A, RAPGEF5, NRN1
Column: mmc3.xlsx-Table_S2-Table_S2_Significant_differentially_expressed_genes_in_the_developing_embryonic_cortex
Caption: ±2 coupled with a false discovery rate [FDR] < 0.01 (Figures S7A and S7B; **Table S2**)  Table S2. Differentially Expressed Genes in the Developing Mouse Embryonic Cortex, Related to Figures 7 and S6

Paper: PMC5149529
